Gene lists read by software from the paper's tables and supplementary files (Rummagene). Names were converted to human gene symbols, whatever the organism studied; row order is not kept.

Genes (12): OAS1 HERC6 ISG15 DDX60 IFIT1 RSAD2 CCDC77 IFI6 IFI27 IFI27L1 SAMD9 MX1
Column: main.nxml--Gene
Caption: rectum in MTN-017 were expressed more highly during treatment with TDF/FTC. As shown in **Table 3**  Genes Differentially Expressed (Higher during Daily Oral TDF/FTC Use) in Rectal Biopsies in MTN-017ISG15MX1IFI6IFI27IFIT1RSAD2DDX60SAMD9OAS1HERC6IFI27L1MROH3PCCDC77

Paper: PMC7511692
